Source: Rummagene, which extracts columns of genes from supplementary tables. Genes are given as human symbols even where the study used another organism, and not in the table's order.

Genes (534): ABCB7, ABCD1, ACE2, ACOT9, ACSL4, ADGRG2, AFF2, AGTR2, AIFM1, AKAP14, AKAP4, ALAS2, ALG13, AMER1, AMMECR1, AMOT, ANOS1, AP1S2, APEX2, APOO, APOOL, AR, ARAF, ARHGAP36, ARHGAP4, ARHGAP6, ARHGEF6, ARHGEF9, ARMCX1, ARMCX2, ARMCX3, ARMCX4, ARMCX5, ARMCX6, ARSD, ARSF, ARSH, ARSL, ARX, ASB11, ASB12, ASB9, ASMT, ATG4A, ATP11C, ATP2B3, ATP6AP1, ATP6AP2, ATP7A, ATRX, AVPR2, BCAP31, BCOR, BCORL1, BEX1, BEX2, BEX3, BEX4, BEX5, BGN, BMX, BRCC3, BRWD3, BTK, C1GALT1C1, CA5B, CACNA1F, CAPN6, CASK, CCDC120, CCDC22, CCNQ, CD40LG, CD99L2, CDK16, CDKL5, CENPI, CETN2, CFP, CHIC1, CHM, CHRDL1, CHST7, CITED1, CLCN4, CLCN5, CLDN2, CLIC2, CLTRN, CMC4, CNKSR2, COL1A1, COL4A5, COL4A6, CSTF2, CT55, CTPS2, CUL4B, CXCR3, CYBB, CYSLTR1, DCAF12L2, DCX, DDX3X, DIAPH2, DKC1, DLG3, DMD, DMRTC1B, DNASE1L1, DOCK11, DRP2, DUSP9, DYNLT3, EBP, EDA, EDA2R, EFHC2, EFNB1, EGFL6, EIF1AX, EIF2S3, ELF4, ELK1, EMD, ENOX2, ERAS, ERCC6L, F8, F9, FAAH2, FAM120C, FAM133A, FAM156A, FAM199X, FAM3A, FAM50A, FANCB, FATE1, FGD1, FGF13, FGF16, FHL1, FLNA, FMR1, FOXO4, FOXP3, FRMPD3, FRMPD4, FTSJ1, FUNDC1, FUNDC2, G6PD, GAB3, GABRA3, GABRE, GCNA, GDI1, GDPD2, GEMIN8, GJB1, GK, GLA, GLOD5, GLRA2, GNL3L, GPC3, GPC4, GPKOW, GPM6B, GPR143, GPR173, GPR34, GPR82, GPRASP3, GRIA3, GRIPAP1, GRPR, GSPT2, GYG2, HAUS7, HCCS, HCFC1, HDAC6, HDAC8, HDX, HEPH, HMGB3, HMGN5, HNRNPH2, HPRT1, HS6ST2, HSD17B10, HSFX2, HTATSF1, HTR2C, HUWE1, IDH3G, IDS, IGBP1, IGSF1, IKBKG, IL13RA1, IL13RA2, IL1RAPL1, IL2RG, IL3RA, INTS6L, IQSEC2, IRAK1, ITGB1BP2, ITM2A, JADE3, KCND1, KCNE5, KDM5C, KDM6A, KIAA1210, KIF4A, KLF8, KLHL13, KLHL15, KLHL34, KLHL4, KRABD4, L1CAM, LAGE3, LAMP2, LANCL3, LAS1L, LDOC1, LONRF3, LPAR4, LRCH2, MAGED1, MAGED2, MAGEE2, MAGEH1, MAGIX, MAGT1, MAMLD1, MAOA, MAOB, MAP7D2, MAP7D3, MBNL3, MBTPS2, MCF2, MCTS1, MECP2, MED12, MED14, MID1, MID1IP1, MID2, MMGT1, MORC4, MORF4L2, MOSPD1, MOSPD2, MPP1, MSL3, MSN, MTCP1, MTM1, MTMR1, MTMR8, MXRA5, NAA10, NALF2, NAP1L2, NAP1L3, NDP, NDUFA1, NDUFB11, NEXMIF, NHS, NHSL2, NKAP, NKRF, NLGN3, NLGN4X, NONO, NOX1, NRK, NSDHL, NUP62CL, NXT2, OCRL, OFD1, OGT, OPHN1, OTC, OTUD5, PABIR2, PABIR3, PABPC1L2B, PABPC5, PAGE4, PAK3, PBDC1, PCDH11X, PCDH19, PCYT1B, PDHA1, PDK3, PDZD11, PDZD4, PFKFB1, PGK1, PGRMC1, PHEX, PHF6, PHF8, PHKA1, PHKA2, PIGA, PIM2, PIN4, PIR, PJA1, PLCXD1, PLP1, PLP2, PLS3, PLXNA3, PLXNB3, PNCK, PNMA3, PNMA5, PNPLA4, POLA1, PORCN, POU3F4, PPEF1, PPP1R3F, PPP2R3B, PQBP1, PRAF2, PRDX4, PRICKLE3, PRKX, PRPS1, PRPS2, PRRG1, PRRG3, PSMD10, PTCHD1, PUDP, PWWP3B, RAB33A, RAB39B, RAB40A, RAB40AL, RAB9A, RAB9B, RAI2, RAP2C, RBBP7, RBM10, RBM3, RBM41, RBMX, RBMX2, RENBP, REPS2, RGN, RIBC1, RIPPLY1, RLIM, RNF113A, RNF128, RP2, RPGR, RPL10, RPL36A, RPL39, RPS4X, RPS6KA3, RPS6KA6, RRAGB, RTL4, RTL5, RTL8C, RTL9, S100G, SASH3, SAT1, SCML2, SEPTIN6, SGCA, SH2D1A, SH3BGRL, SH3KBP1, SHROOM2, SHROOM4, SLC10A3, SLC16A2, SLC25A14, SLC25A43, SLC25A5, SLC25A53, SLC35A2, SLC38A5, SLC6A8, SLC7A3, SLC9A6, SLC9A7, SLITRK2, SLITRK4, SMARCA1, SMC1A, SMIM10, SMPX, SMS, SNX12, SPIN3, SPIN4, SPRY3, SRPK3, SRPX, SRPX2, SSR4, STAG2, STARD8, STK26, STS, SUV39H1, SYAP1, SYN1, SYP, SYTL4, SYTL5, TAB3, TAF1, TAF9B, TBC1D25, TBC1D8B, TBL1X, TCEAL1, TCEAL3, TCEAL4, TCEAL5, TCEAL6, TCEAL7, TCEAL8, TCEAL9, TCEANC, TENM1, TFE3, THOC2, TIMM17B, TIMM8A, TIMP1, TKTL1, TLR7, TLR8, TMEM164, TMEM185A, TMEM187, TMEM255A, TMEM35A, TMEM47, TMSB15A, TMSB15B, TMSB4X, TRAPPC2, TREX2, TRMT2B, TRPC5, TRPC5OS, TSC22D3, TSPAN6, TSPAN7, TSPYL2, TSR2, TXLNG, UBA1, UBE2A, UBL4A, UBQLN2, UPF3B, UPRT, USP11, USP27X, USP51, USP9X, UTP14A, UXT, VBP1, VCF2, VEGFD, VMA21, VSIG1, VSIG4, WAS, WDR13, WDR44, WDR45, WNK3, WWC3, XG, XIAP, XK, XKRX, XPNPEP2, YIPF6, YY2, ZBED1, ZBTB33, ZC3H12B, ZC4H2, ZCCHC12, ZCCHC18, ZDHHC15, ZDHHC9, ZFP92, ZFX, ZIC3, ZMAT1, ZMYM3, ZNF157, ZNF182, ZNF185, ZNF275, ZNF280C, ZNF41, ZNF449, ZNF630, ZNF674, ZNF711, ZNF75D, ZNF81, ZRSR2
Column: 41467_2022_30352_MOESM3_ESM.xlsx-Supplementary_Data_7-Supplementary_Data_7_TPM_values_of_X-linked_genes_in_Marmoset
Caption: [Monodelphis domestica], using prototherian (monotreme) species (platypus [Ornithorhynchus anatinus] and echidna [Tachyglossus aculeatus]) as outgroups7,7**1**  Supplementary Data 1-12

Genes (288): ABCD1, ABT1, ACSL4, AFF2, AGTR2, AKAP4, ALAS2, AMER1, AMMECR1, AMOT, APEX2, APLN, APOOL, AR, ARAF, ARHGAP4, ARHGEF6, ARHGEF9, ASB12, ATG4A, ATP11C, ATP1B4, ATP2B3, ATP6AP1, ATP7A, ATRX, AWAT2, BCAP31, BCORL1, BMP15, BRS3, BRWD3, BTK, C1GALT1C1, CACNA1F, CAPN6, CCDC120, CCDC160, CD99L2, CDK16, CDK20, CENPI, CETN2, CFP, CLCN5, CLDN2, CLIC2, COL4A5, CSTF2, CUL4B, CXCR3, CXXC1, CYSLTR1, DACH2, DGKK, DIAPH2, DKC1, DLG3, DNAAF6, DNASE1L1, DOCK11, DRP2, DUSP9, EBP, EDA, EDA2R, EFNB1, ELF4, ELK1, ENOX2, ERCC6L, F8, F9, FAAH2, FAM199X, FAM3A, FATE1, FGF13, FGF16, FLNA, FMR1, FMR1NB, FOXO4, FOXP3, FRMD7, FRMPD3, G6PD, GAB3, GABRA3, GABRE, GABRQ, GCNA, GDI1, GDPD2, GJB1, GLA, GLOD5, GPC3, GPC4, GPR101, GPR173, GPR174, GPR50, GRIA3, GRIPAP1, GRM6, HDAC6, HDX, HEPH, HMGB3, HMGN5, HPRT1, HS6ST2, HTATSF1, HTR2C, IDH3G, IDS, IGBP1, IKBKG, IL13RA1, IL2RG, IMP4, IQSEC2, IRAK1, IRS4, ITGB1BP2, ITM2A, KCND1, KDM5C, KIF4A, KLF8, KLHL13, L1CAM, LAMP2, LAS1L, LHFPL1, LONRF3, LPAR4, LRCH2, MAGT1, MAMLD1, MBD1, MBNL3, MCF2, MECP2, MED12, MID2, MON1B, MORC4, MOSPD1, MPP1, MSN, MTM1, MTMR1, NAA10, NALF2, NDUFA1, NHSL2, NKAP, NKRF, NLGN3, NONO, NSDHL, NUDT16, NXT2, OCRL, OGT, OPHN1, OTUD5, PABIR2, PAK3, PASD1, PCDH19, PDZD11, PDZD4, PFKFB1, PGK1, PGRMC1, PHF6, PHKA1, PIM2, PIN4, PLP1, PLP2, PLS3, PLXNA3, PLXNB3, PNCK, POF1B, PORCN, POU3F4, PPP1R3F, PQBP1, PSMD10, PTPN18, RAB33A, RAB9B, RAP2C, RBM10, RBM41, RBMX, RENBP, RNF113A, RNF128, RPL10, RPL36A, RPL39, RPS4X, RPS6KA6, SASH3, SATL1, SH3BGRL, SHROOM4, SLC10A3, SLC25A43, SLC25A53, SLC35A2, SLC38A5, SLC6A8, SLC7A3, SLITRK2, SLITRK4, SMARCA1, SNX12, SOWAHD, SOX3, SPRY3, SRPK3, SRPX2, SSR4, STAG2, STARD8, STK26, SUV39H1, SYCE1L, SYN1, SYP, SYTL4, TAF1, TAF7L, TAF9B, TBC1D25, TBC1D8B, TBX22, TENM1, TENT5D, TFE3, THOC2, TIMM17B, TIMM8A, TKTL1, TMEM164, TMEM185A, TMEM187, TMEM255A, TMEM35A, TMLHE, TNMD, TSC22D3, TSPAN6, UBA1, UBE2A, UBL4A, UPF3B, UPRT, USP11, UTP14A, VAMP7, VMA21, VMA22, VSIG4, WAS, WDR13, WDR44, XIAP, XKRX, XPNPEP2, YIPF6, ZBTB33, ZC3H12B, ZC4H2, ZDHHC15, ZDHHC9, ZIC3, ZMYM3, ZNF275, ZNF711, ZWINT
Column: 41467_2022_30352_MOESM3_ESM.xlsx-Supplementary_Data_10-Supplementary_Data_10_TPM_values_of_X-linked_genes_in_Opossum
Caption: [Monodelphis domestica], using prototherian (monotreme) species (platypus [Ornithorhynchus anatinus] and echidna [Tachyglossus aculeatus]) as outgroups7,7**1**  Supplementary Data 1-12

Genes (371): ABCB7, ABCD1, ABHD18, ABT1, ACSL4, ACTL7A, AFF2, AFG2A, AIFM1, AKAP14, AKAP4, ALAS2, AMER1, AMMECR1, AMOT, ANKRD50, APEX2, APLN, APOOL, AR, ARAF, ARHGAP4, ARHGEF6, ARHGEF9, ARR3, ASB12, ATG4A, ATP11C, ATP1B4, ATP2B3, ATP6AP1, ATP7A, ATRX, AVPR2, BCAP31, BCORL1, BGN, BRCC3, BRS3, BRWD3, BTK, C1GALT1C1, CAPN6, CCDC120, CCDC160, CCDC22, CCNB3, CCNQ, CD99L2, CDK16, CDK20, CENPI, CETN2, CHIC1, CHM, CHMP1B, CHRDL1, CITED1, CLCN5, CLDN2, CLIC2, CMC4, COL4A5, COL4A6, COMMD5, CSTF2, CUL4B, CXCR3, CXXC1, CYSLTR1, DACH2, DCX, DGKK, DIAPH2, DKC1, DLG3, DNAAF6, DNASE1L1, DOCK11, DRP2, DUSP9, EDA, EDA2R, EFNB1, ELF4, ELK1, EMD, ERCC6L, ESX1, F8, F8A1, F9, FAAH2, FAM120C, FAM13A, FAM199X, FAM3A, FAM50A, FAT4, FGD1, FGF13, FGF16, FHL1, FLNA, FMR1, FOXO4, FRMD7, FRMPD3, FSIP2, FTSJ1, FUNDC2, G6PD, GAB3, GABRA3, GCNA, GDI1, GDPD2, GJB1, GLA, GNL3L, GPC3, GPC4, GPKOW, GPR101, GPR173, GPR174, GPR50, GRIA3, GRIPAP1, GRM6, HAUS7, HCFC1, HDAC6, HDAC8, HDX, HEPH, HMGB3, HMGN5, HPRT1, HS6ST2, HSD17B10, HSPA4L, HTATSF1, HTR2C, HUWE1, IDH3G, IDS, IGBP1, IKBKG, IL13RA1, IL13RA2, IL1RAPL2, IL2RG, IMP4, INTU, IQSEC2, IRAK1, IRS4, ITIH6, ITM2A, KCND1, KDM5C, KIAA1210, KIF4A, KLF8, KLHL13, KLHL4, L1CAM, LAGE3, LAMP2, LAS1L, LONRF3, LPAR4, LRCH2, MAGIX, MAGT1, MAMLD1, MARS2, MBD1, MBNL3, MCF2, MCTS1, MECP2, MED12, MFSD8, MID2, MMGT1, MON1B, MORC4, MOSPD1, MPP1, MSN, MTCP1, MTM1, MTMR1, MTMR8, NAA10, NALF2, NDUFA1, NDUFB11, NEXMIF, NHSL2, NLGN3, NONO, NRK, NSDHL, NUDT16, NUP62CL, NXT2, OCRL, OGT, OPHN1, OPN1MW3, OTUD5, PABIR2, PABIR3, PAK3, PASD1, PCDH10, PCDH11X, PCDH18, PCDH19, PCSK1N, PDZD11, PDZD4, PFKFB1, PGK1, PGRMC1, PGRMC2, PHF6, PHF8, PHKA1, PIGY, PIM2, PIN4, PLK4, PLP1, PLP2, PLS3, PLXNA3, PLXNB3, PNCK, POF1B, PORCN, POU3F4, PPM1K, PPP1R3F, PQBP1, PRAF2, PRICKLE3, PRPS1, PRRG3, PSMD10, PTPN18, RAB33A, RAB39B, RAB41, RAB9B, RADX, RAP2C, RBM10, RBM41, RBMX, RBMX2, RIBC1, RLIM, RNF113A, RNF128, RPL10, RPL36A, RPL39, RPS4X, RPS6KA6, SASH3, SCLT1, SEPTIN6, SH3BGRL, SHROOM4, SLC10A3, SLC16A2, SLC25A14, SLC25A31, SLC25A43, SLC25A5, SLC25A53, SLC35A2, SLC38A5, SLC6A8, SLC7A11, SLC7A3, SLC9A6, SLITRK2, SLITRK4, SMARCA1, SMC1A, SMIM9, SNX12, SOWAHD, SOX3, SPRY3, SRPK3, SRPX2, SSR4, STAG2, STARD8, STEEP1, STK26, SUV39H1, SYN1, SYTL4, TAF1, TAF7L, TAF9B, TBC1D25, TBC1D8B, TBX22, TENM1, TENT5D, TFE3, THOC2, TIMM17B, TIMM8A, TIMP1, TKTL1, TMEM164, TMEM185A, TMEM187, TMEM255A, TMEM35A, TMLHE, TMSB15B, TNMD, TREX2, TRMT2B, TRPC5, TSC22D3, TSPAN6, TSPYL2, TSR2, TYW2, UBA1, UBE2A, UBL4A, UPF3B, UPRT, USP11, UTP14A, UXT, VAMP7, VBP1, VMA21, VMA22, VSIG4, WAS, WDR13, WDR44, WDR45, WNK3, XKRX, XPNPEP2, YIPF6, ZBTB33, ZC3H12B, ZC4H2, ZDHHC15, ZDHHC9, ZIC3, ZMYM3, ZNF185, ZNF711, ZWINT
Column: 41467_2022_30352_MOESM3_ESM.xlsx-Supplementary_Data_11-Supplementary_Data_11_TPM_values_of_X-linked_genes_in_Platypus
Caption: [Monodelphis domestica], using prototherian (monotreme) species (platypus [Ornithorhynchus anatinus] and echidna [Tachyglossus aculeatus]) as outgroups7,7**1**  Supplementary Data 1-12

Genes (362): ABCB7, ABCD1, ABHD18, ABT1, ACSL4, ACTL7A, ADGRG4, AFF2, AFG2A, AIFM1, AKAP4, ALAS2, ALG13, AMER1, AMMECR1, AMOT, ANKRD50, APEX2, APLN, APOOL, AR, ARAF, ARHGAP36, ARHGAP4, ARHGEF6, ARHGEF9, ASB12, ATG4A, ATP11C, ATP1B4, ATP2B3, ATP6AP1, ATP7A, ATRX, AVPR2, BCAP31, BCORL1, BGN, BRCC3, BRS3, BRWD3, BTK, C1GALT1C1, CAPN6, CCDC120, CCDC160, CCDC22, CCNQ, CD99L2, CDK16, CDK20, CENPI, CETN2, CHIC1, CHM, CHMP1B, CHRDL1, CITED1, CLCN5, CLDN2, CLIC2, CMC4, COL4A5, COL4A6, CSTF2, CUL4B, CXCR3, CXXC1, CYSLTR1, DACH2, DCX, DGKK, DIAPH2, DKC1, DLG3, DNAAF6, DOCK11, DRP2, DUSP9, EDA, EDA2R, EFNB1, ELF4, ELK1, EMD, ENOX2, ERCC6L, ESX1, F8, F9, FAAH2, FAM120C, FAM13A, FAM199X, FAM3A, FAM50A, FAT4, FGD1, FGF13, FHL1, FLNA, FMR1, FOXO4, FOXP3, FRMD7, FRMPD3, FSIP2, FTSJ1, FUNDC2, G6PD, GAB3, GABRA3, GABRE, GABRQ, GATA1, GCNA, GDI1, GDPD2, GJB1, GLA, GNL3L, GPC3, GPC4, GPKOW, GPR101, GPR173, GPR50, GRIA3, GRIPAP1, HAUS7, HCFC1, HDAC6, HDAC8, HDX, HEPH, HMGB3, HMGN5, HPRT1, HS6ST2, HSD17B10, HSPA4L, HTATSF1, HTR2C, HUWE1, IDH3G, IDS, IGBP1, IKBKG, IL13RA1, IL13RA2, IL1RAPL2, IL2RG, IMP4, INTU, IQSEC2, IRAK1, IRS4, ITIH6, ITM2A, KCND1, KDM5C, KIF4A, KLF8, KLHL13, KLHL4, L1CAM, LAGE3, LAMP2, LAS1L, LONRF3, LPAR4, LRCH2, MAGT1, MAMLD1, MAP7D3, MARS2, MBD1, MBNL3, MCF2, MCTS1, MECP2, MED12, MFSD8, MID2, MMGT1, MON1B, MORC4, MOSPD1, MPP1, MSN, MTCP1, MTM1, MTMR1, MTMR8, NAA10, NALF2, NDUFA1, NDUFB11, NEXMIF, NHSL2, NKRF, NLGN3, NONO, NRK, NSDHL, NUDT16, NUP62CL, NXT2, OCRL, OGT, OPHN1, OTUD5, PABIR2, PAK3, PASD1, PCDH10, PCDH11X, PCDH18, PCDH19, PCSK1N, PDZD11, PDZD4, PFKFB1, PGK1, PGRMC1, PGRMC2, PHF6, PHF8, PHKA1, PIGY, PIM2, PIN4, PLK4, PLP1, PLP2, PLS3, PLXNA3, PLXNB3, PNCK, PORCN, POU3F4, PPM1K, PPP1R3F, PQBP1, PRICKLE3, PRPS1, PRRG3, PSMD10, PTPN18, RAB33A, RAB39B, RAB9B, RADX, RAP2C, RBM10, RBM41, RBMX, RBMX2, RIBC1, RLIM, RNF113A, RNF128, RPL10, RPL36A, RPL39, RPS4X, RPS6KA6, SASH3, SCLT1, SEPTIN6, SH2D1A, SH3BGRL, SHROOM4, SLC10A3, SLC16A2, SLC25A14, SLC25A31, SLC25A5, SLC25A53, SLC35A2, SLC38A5, SLC6A14, SLC6A8, SLC7A11, SLC7A3, SLC9A6, SLITRK2, SLITRK4, SMARCA1, SMC1A, SMIM9, SNX12, SOX3, SPRY3, SRPK3, SRPX2, SSR4, STAG2, STARD8, STEEP1, STK26, SUV39H1, SYN1, SYTL4, TAF1, TAF7L, TAF9B, TBC1D25, TBC1D8B, TENM1, TFE3, THOC2, TIMM17B, TIMM8A, TIMP1, TKTL1, TMEM164, TMEM185A, TMEM187, TMEM255A, TMEM35A, TMLHE, TMSB15B, TNMD, TREX2, TRPC5, TSC22D3, TSPAN6, TSPYL2, TSR2, TYW2, UBA1, UBE2A, UBL4A, UPF3B, UPRT, USP11, UTP14A, UXT, VAMP7, VBP1, VGLL1, VMA21, VMA22, VSIG4, WAS, WDR13, WDR44, WDR45, WNK3, XPNPEP2, YIPF6, ZBTB33, ZC3H12B, ZC4H2, ZDHHC15, ZDHHC9, ZIC3, ZMYM3, ZNF185, ZNF711, ZWINT
Column: 41467_2022_30352_MOESM3_ESM.xlsx-Supplementary_Data_12-Supplementary_Data_12_TPM_values_of_X-linked_genes_in_Echidna
Caption: [Monodelphis domestica], using prototherian (monotreme) species (platypus [Ornithorhynchus anatinus] and echidna [Tachyglossus aculeatus]) as outgroups7,7**1**  Supplementary Data 1-12

Paper: PMC9095838 (part 2 of 2)
